Paper: PMC5994271
Gene lists read by software from the paper's tables and supplementary files (Rummagene). Names were converted to human gene symbols, whatever the organism studied; row order is not kept.

Column: OMCL2018-3478305.nxml--Gene
Caption: hub genes were identified according to their degree of connectivity from high to low (**Table1**)  Top 15 hub genes with higher degree of connectivityTOP2ACDK1CCNB1BUB1CENPFCCNB2TTKKIF2CHMMRMELKCENPEKIF20AKIF4APBKDLGAP5
Genes (15): BUB1, TOP2A, KIF2C, CENPE, HMMR, CENPF, CDK1, CCNB2, DLGAP5, KIF20A, KIF4A, CCNB1, PBK, MELK, TTK
